Source: Rummagene, which extracts columns of genes from supplementary tables. Genes are given as human symbols even where the study used another organism, and not in the table's order.

Genes (18): AKAP19, MST1R, APOL4, SLC1A6, SREBF1, RAD9A, NT5DC2, COL14A1, CNTN1, P4HB, SLC16A8, ABRACL, PIGU, EMP1, LYG1, WLS, BLOC1S3, HOXC8
Column: js9-111-2735.nxml-Table_2-ID

Paper: PMC12372714
